Paper: PMC9632968
Gene lists read by software from the paper's tables and supplementary files (Rummagene). Names were converted to human gene symbols, whatever the organism studied; row order is not kept.

Column: Table1.xlsx-Sheet1-Unnamed_0
Genes (21): CCL2 CCL7 CD40LG CSF2 CSF3 CXCL10 EGF FGF2 IFNA2 IL10 IL13 IL15 IL17A IL1A IL2 IL4 IL5 IL6 IL7 IL9 VEGFA
